Gene lists read by software from the paper's tables and supplementary files (Rummagene). Names were converted to human gene symbols, whatever the organism studied; row order is not kept.

Genes (44): PKD2L1, TRPM4, TRPM5, TRPC5, TRPV2, MCOLN1, CACNA1D, TRPC6, PKD2L2, TRPM2, ORAI1, TRPM8, TRPC3, TRPC7, TRPM7, MCOLN2, TRPV6, MCOLN3, TRPC1, CACNA1G, TRPA1, CACNA1I, P2RX2, TRPM1, TRPM3, CACNA1S, STIM1, P2RX5, CACNA1E, TRPV5, TRPV3, P2RX6, TRPM6, P2RX1, PKD2, TRPV4, CACNA1F, CACNA1H, P2RX3, TRPC4, P2RX7, TRPV1, P2RX4, CACNA1B
Column: fonc-10-00293.nxml--Members
Caption: have been reported to be critical signals for cancer cells viability and tumor formation (**Table 1**)  Mammalian calcium channels and their functions in breast cancer cells and osteoclastsTRPC1TRPC2TRPC3TRPC4TRPC5TRPC6TRPC7TRPV1TRPV2TRPV3TRPV4TRPV5TRPV6TRPM1TRPM2TRPM3TRPM4TRPM5TRPM6TRPM7TRPM8TRPA1TRPP2TRPP3TRPP5TRPML1TRPML2TRPML3Cav1.1Cav1.2Cav1.3Cav1.4Cav2.1Cav2.2Cav2.3Cav3.1Cav3.2Cav3.3STIM1ORAI1P2X1P2X2P2X3P2X4P2X5P2X6P2X7

Paper: PMC7076168
